Source: Rummagene, which extracts columns of genes from supplementary tables. Genes are given as human symbols even where the study used another organism, and not in the table's order.

Genes (1974): AANAT, AARS1, ABAT, ABCA1, ABCA7, ABCB4, ABCC8, ABCD1, ABCG1, ABHD16A, ABHD17B, ABHD2, ABL1, ACAA2, ACACA, ACACB, ACADL, ACADVL, ACD, ACOD1, ACOX2, ACSL3, ACSL4, ACSL6, ACSM3, ACTB, ACTN2, ACTN3, ACVR1B, ACVR1C, ADAM15, ADAR, ADARB1, ADAT1, ADCY1, ADCY2, ADCY5, ADCY6, ADCY7, ADCY8, ADCYAP1, ADCYAP1R1, ADD1, ADD3, ADGRB2, ADGRV1, ADH1A, ADIPOQ, ADIPOR1, ADIPOR2, ADM, ADORA2A, ADORA2B, ADRA2C, ADRB3, AFAP1L2, AFF2, AFG3L2, AGER, AGO4, AGT, AGTR2, AHCY, AHCYL1, AHR, AICDA, AIF1, AIFM1, AK1, AK9, AKAP6, AKAP8, AKIRIN1, AKR1B1, AKR1C1, AKR1C3, AKT1, AKT2, ALB, ALDH9A1, ALK, ALOX12B, ALOX15, ALX4, ALYREF, AMBRA1, AMELX, AMN, AMPD3, AMTN, ANAPC15, ANGPT1, ANGPT2, ANK3, ANKFY1, ANKLE1, ANKRD1, ANKRD17, ANKRD2, ANKRD53, ANKRD6, ANKS1A, ANO6, ANP32B, ANPEP, ANTXR1, ANXA1, ANXA13, ANXA5, ANXA6, AP1B1, AP2A1, AP2B1, APBA2, APC, APC2, APEX1, APLF, APLN, APOA1, APOA2, APOA4, APOA5, APOC2, APOC3, APOD, APOE, APOH, APP, AQP11, AQP8, AREG, ARF1, ARFGAP3, ARFGEF1, ARFGEF2, ARFRP1, ARG1, ARHGEF18, ARHGEF19, ARIH2, ARL6IP5, ASB4, ASL, ASNSD1, ATAD2, ATAD5, ATF2, ATF3, ATG14, ATM, ATOH1, ATP10A, ATP13A2, ATP1A1, ATP1A2, ATP1B1, ATP2A2, ATP5MC2, ATP5MG, ATP5PB, ATP6V0A2, ATP6V1A, ATP6V1C2, ATP6V1D, ATR, ATRX, ATXN2, AVPR1A, AZIN1, AZIN2, B3GNT2, B4GALNT2, BACE1, BAD, BAG3, BAIAP2, BAIAP3, BASP1, BATF, BAX, BBS1, BCCIP, BCKDK, BCL2, BCL3, BCL6, BCOR, BCR, BECN1, BECN2, BHLHA15, BICD2, BICDL2, BIRC2, BLM, BMI1, BMP2, BMP4, BMP7, BMPER, BMPR1A, BPIFB1, BRCA1, BRCA2, BRD4, BRINP1, BRIP1, BTBD3, BTBD9, BTC, BTK, BTN2A2, BTN3A2, BTNL9, C12orf57, C1D, C2CD3, C3, C3AR1, CABP1, CACNG4, CACNG5, CACYBP, CALM1, CALM2, CALM3, CALR, CAMK1, CAMKK2, CAMSAP2, CAPN3, CAPRIN1, CAPZB, CARD11, CARD16, CARD9, CARM1, CARMIL2, CARTPT, CASC3, CASP3, CASQ2, CASR, CASTOR1, CAT, CATSPER2, CATSPER3, CAV3, CBLN1, CBR1, CCDC125, CCDC22, CCDC39, CCDC93, CCL18, CCL19, CCL2, CCL21, CCL25, CCL3, CCL5, CCL7, CCN1, CCN2, CCNB1, CCNB1IP1, CCNB2, CCNI, CCR1, CCR6, CCR7, CCR9, CCT4, CD109, CD160, CD19, CD200, CD200R1, CD244, CD28, CD2BP2, CD300A, CD4, CD40, CD40LG, CD44, CD55, CD81, CDC37, CDC42EP4, CDC42EP5, CDC42SE1, CDH1, CDHR3, CDK1, CDK5R1, CDK5RAP1, CDK6, CDK9, CDKN1B, CDKN2A, CDKN2B, CDKN3, CDSN, CDY2B, CEACAM1, CEACAM8, CEBPA, CEBPD, CEBPG, CELF1, CENPA, CENPE, CENPO, CENPU, CEP126, CEP135, CEP250, CERKL, CERS2, CES1, CETN3, CFAP44, CFAP46, CFHR5, CFL1, CFTR, CHD1L, CHD2, CHEK1, CHEK2, CHI3L1, CHID1, CHL1, CHMP1B, CHMP2B, CHMP3, CHMP4B, CHN2, CHP2, CHPF2, CHRM1, CHRNA3, CHRNB2, CHRNB4, CHRNG, CHST14, CHTOP, CHUK, CILP, CIT, CKAP2, CKB, CLASP1, CLASP2, CLCF1, CLCN2, CLCN5, CLCNKB, CLDN3, CLEC12B, CLIC2, CLIC4, CLIP1, CLIP3, CLN3, CLTC, CLU, CMA1, CNOT1, CNOT7, CNOT9, CNPY3, CNR1, CNR2, CNST, CNTN2, CNTRL, COA6, COL11A1, COL13A1, COL1A1, COL5A1, COL5A2, COL6A1, COMMD1, COMT, COQ10B, CORO1B, CPB2, CPE, CPLX2, CPN2, CPS1, CPSF7, CPT1B, CRABP2, CRB1, CREB3, CRH, CRHBP, CRHR1, CRIPTO, CRISP1, CRK, CRKL, CRP, CRY2, CRYAB, CRYGA, CRYGC, CRYGD, CSF3, CSHL1, CSK, CSNK1D, CSNK2A1, CSNK2B, CSPG4, CSPG5, CSTL1, CTBP1, CTDP1, CTDSPL, CTH, CTNNA1, CTNNB1, CTNND1, CTPS1, CTPS2, CTR9, CTSE, CTSV, CTTN, CUBN, CUL4A, CUX2, CX3CL1, CXADR, CXCL9, CYB5A, CYBA, CYBB, CYC1, CYFIP1, CYGB, CYLD, CYP11B2, CYP1B1, CYP24A1, CYP26A1, CYP2U1, CYP3A4, CYP3A7, CYP46A1, CYP8B1, CYRIB, DAB2IP, DACT1, DAGLB, DAOA, DAXX, DAZ4, DAZL, DBF4, DBH, DBN1, DCC, DCDC2, DCLK2, DCLRE1B, DCLRE1C, DCSTAMP, DCTN1, DCTN2, DDAH1, DDC, DDIT3, DDX1, DDX11, DDX39B, DEAF1, DEDD2, DEFA1, DEFA1B, DEFB1, DEFB114, DEFB4A, DEPDC5, DERL1, DERL2, DERL3, DGAT1, DGKH, DGKQ, DHFR, DHRS2, DHX58, DHX9, DIAPH1, DICER1, DIO3, DIPK2A, DIS3L2, DKC1, DKK1, DKKL1, DLG1, DLG2, DLG3, DLG4, DLL1, DLL4, DLST, DLX1, DLX2, DMPK, DMRT3, DMTN, DNAAF1, DNAAF19, DNAJA1, DNAJA2, DNAJB14, DNAJC13, DNAJC21, DNM1L, DNM2, DOCK4, DPH3, DPM3, DPYD, DRC4, DRD1, DRD2, DRD3, DRD5, DSCAM, DSG1, DSG4, DSPP, DUOX1, DUOX2, DUOXA1, DUSP1, DUSP19, DUSP3, DUSP7, DVL1, DVL2, DVL3, DYNC2H1, DYNC2I1, DYRK2, E2F1, E2F7, EAF2, EDN1, EDN2, EDNRA, EDNRB, EFNA1, EFNA2, EFNA5, EFNB1, EFNB2, EFNB3, EFS, EGF, EGFR, EGR1, EHHADH, EIF1, EIF2AK4, EIF2B5, EIF4E, EIF4E1B, EIF4EBP1, EIF5A, ELANE, ELL, ELOVL1, ELOVL5, EMC10, EMILIN1, EML2, EN1, ENDOG, ENO1, ENPP3, ENPP4, ENTPD4, ENTR1, EP300, EPAS1, EPB41L5, EPHA2, EPHA3, EPHA4, EPHA7, EPHA8, EPHB2, EPHB3, EPO, EPPK1, EPS15, EPS8, ERAP1, ERBB2, ERBB3, ERBB4, ERCC3, EREG, ERI1, ERLIN1, ERP44, ERRFI1, ESR1, ESRP1, ETFB, ETFRF1, ETV2, ETV5, EVPLL, EXOSC10, EXTL1, EYA1, EYA2, EYA3, EYA4, F11R, F2, F2RL1, FABP1, FABP3, FAF1, FAM107A, FAM3A, FANCB, FANCG, FAP, FASTK, FAT1, FAT4, FBH1, FBLN5, FBN2, FBP1, FBXO22, FBXO5, FBXW5, FBXW7, FCER1G, FCRL3, FDFT1, FER, FERMT2, FGA, FGF1, FGF12, FGF14, FGF2, FGF21, FGF6, FGF7, FGFBP1, FGFR1, FGFR2, FGFR4, FGG, FIS1, FKBP14, FKBP6, FLCN, FLNA, FLT1, FLT3, FLT4, FMOD, FMR1, FN1, FNTB, FOLR1, FOXA1, FOXA2, FOXB1, FOXC1, FOXD3, FOXE3, FOXF1, FOXL2, FOXN4, FOXO1, FRMPD2, FSTL1, FTCD, FTO, FUS, FUT6, FXN, FYN, FZD2, FZD3, FZD5, FZD6, FZD7, G6PC1, G6PD, GAA, GABARAPL1, GABRA5, GABRA6, GABRB2, GABRG1, GAL, GAL3ST4, GALNT3, GALNT7, GAS2, GAS6, GATA1, GATA2, GATA3, GATA4, GATAD2B, GATM, GBA3, GBP1, GBP3, GCAT, GCDH, GCG, GCH1, GCK, GCLC, GCLM, GCN1, GCNT2, GCNT3, GDF15, GDNF, GET3, GGCT, GHR, GHSR, GIP, GIPR, GJB2, GLG1, GLI1, GLI2, GLI3, GLRA1, GLYATL2, GMPR2, GNA13, GNAI1, GNAI3, GNAO1, GNAQ, GNAS, GNAT1, GNAT2, GNB1, GNB3, GNL3, GNMT, GOLGA2, GORAB, GPAA1, GPC3, GPD2, GPER1, GPI, GPLD1, GPM6B, GPNMB, GPR143, GPR149, GPR21, GPR27, GPR37, GPR4, GPR88, GPSM2, GPT, GPX5, GPX7, GRAMD4, GREM1, GREM2, GRHL3, GRID1, GRIN1, GRIN2B, GRIN2C, GRK2, GRM1, GRP, GSK3B, GSN, GSTM2, GTF2F1, GTSE1, GUCY2C, GZMA, GZMB, H1-1, H1-2, H1-3, H1-5, H1-6, H1-8, H2BW1, H3-4, H3C10, H4C16, H4C3, HABP4, HACD3, HAL, HAMP, HAND2, HAPLN2, HAVCR2, HBB, HBZ, HCLS1, HCN2, HDAC10, HDAC2, HDAC7, HDAC8, HELT, HES5, HEXIM2, HEY2, HFE, HGF, HHEX, HIF1A, HIKESHI, HINT1, HIP1, HIPK2, HLA-E, HLX, HMG20B, HMGA2, HMGB1, HMGB2, HMOX1, HNRNPA2B1, HNRNPC, HOXA4, HOXB5, HOXD10, HPCA, HPS4, HPX, HRC, HRH4, HS3ST5, HSD11B2, HSD17B10, HSP90AB1, HSPA1A, HSPA5, HSPB1, HSPD1, HTATIP2, HTD2, HTR1B, HTR2C, HTRA2, HTRA4, HTT, HUS1, HYAL1, HYAL2, IAPP, IBA57, ICAM1, ICOSLG, ID2, IFI27, IFIH1, IFNA13, IFNA17, IFNA2, IFNA4, IFNA6, IFNGR1, IFNL3, IFT52, IFT57, IGF1, IGF2, IGFBP2, IHH, IHO1, IKBIP, IL10, IL12B, IL15, IL17RC, IL18, IL18R1, IL1B, IL1R1, IL1RAPL1, IL2, IL23A, IL23R, IL33R, IL36B, IL4, IL5, IL6, IL6R, IL6ST, ILK, INHBA, INPP5K, INS, INTS11, INTU, IPO4, IPO7, IQGAP2, IRAK2, IRS1, IRS2, ISG20, ISL1, ISYNA1, ITGA4, ITGA6, ITGAE, ITGAV, ITM2A, ITPKB, ITPKC, JAG1, JAG2, JAK3, JAKMIP1, JAML, JARID2, JSRP1, JUN, JUP, KANK2, KAT14, KAT2B, KAT6B, KAT7, KATNB1, KCNA1, KCNC2, KCND3, KCNE1, KCNE2, KCNE5, KCNH8, KCNJ5, KCNJ8, KCNK2, KCNMB4, KCTD11, KCTD13, KCTD17, KDF1, KDM1A, KDM5A, KDM5B, KDM6B, KDR, KIF13A, KIF14, KIF1A, KIF20B, KIF24, KIF26B, KIF2A, KIF2C, KIF3A, KITLG, KLF16, KLF2, KLHL24, KLHL41, KLK6, KMT2A, KRAS, KRT17, KRT25, KRT8, LAMA5, LAMC3, LARGE2, LARP6, LBP, LBR, LBX1, LCE3A, LCE5A, LCN12, LCN2, LDOC1, LEF1, LEFTY1, LEP, LFNG, LGALS1, LGALS9, LGMN, LGR4, LHX1, LHX3, LHX5, LIAS, LIG3, LIG4, LILRB1, LILRB2, LILRB4, LIPC, LIPI, LMAN1, LMO1, LMOD1, LMOD3, LOC102724197, LPAR1, LPIN2, LPL, LRFN3, LRMDA, LRP4, LRPAP1, LRR1, LRRC41, LRRC8A, LRRK2, LRRTM1, LTBP1, LYN, LYPLA2, LYST, LYZL4, M1AP, MACROH2A2, MAD2L2, MAG, MAGI2, MAML1, MAP1A, MAP1B, MAP3K13, MAP3K5, MAP3K7, MAPDA, MAPK1, MAPK10, MAPK14, MAPK15, MAPK8IP3, MAPRE1, MAPRE2, MAPRE3, MAPT, MARK4, MAS1, MAVS, MBL2, MC4R, MCF2, MCL1, MCMDC2, MCOLN2, MCRS1, MDFIC, MDH1B, MDM2, MDM4, MECP2, MEF2C, MEGF10, MEGF8, MEIOB, MEIS1, MERTK, MESP1, MESP2, METAP1, METTL25B, MFGE8, MFN2, MIA3, MICU1, MIEN1, MINAR1, MLH1, MLH3, MLLT1, MLLT11, MLYCD, MMP1, MMP2, MMP8, MMP9, MMS19, MMUT, MOAP1, MORN4, MOSPD2, MPO, MRNIP, MRPL15, MRPL37, MRPL58, MRPS33, MSH6, MSTN, MSX1, MT-ATP8, MT-CO1, MT-CO2, MT-ND6, MT3, MTCL2, MTHFS, MTNR1B, MTOR, MTPN, MTRR, MUC17, MUC19, MUC2, MUL1, MVK, MYBPC3, MYH10, MYH15, MYL2, MYO1C, MYO5A, MYOCD, MYOD1, MYOF, MYOZ2, NADK, NAIF1, NANOS1, NAP1L5, NAPEPLD, NAXE, NBAS, NBL1, NBR1, NCBP1, NCBP2, NCF1, NCK1, NCK2, NCKAP1, NCKAP1L, NCMAP, NCOA1, NCOA2, NCR3, NCSTN, NDC80, NDFIP1, NDUFB4, NDUFS2, NDUFS7, NEBL, NECAB2, NEDD4L, NEFL, NEIL2, NEK10, NEK2, NEURL1, NEUROG1, NF1, NFAT5, NFATC3, NFE2L2, NFKB1, NFKBIA, NFKBID, NGFR, NHERF1, NINJ2, NKX2-1, NKX2-5, NKX3-1, NKX6-2, NLGN1, NLGN3, NLN, NLRC5, NLRP10, NLRP3, NLRP7, NMB, NME1, NME3, NMU, NOD1, NOD2, NODAL, NOG, NOS1, NOS2, NOTCH1, NOTCH2, NOTCH3, NOTUM, NOX4, NPAS4, NPC1L1, NPC2, NPFF, NPFFR2, NPHP1, NPHP3, NPM1, NPPA, NPPC, NPY2R, NPY5R, NR0B1, NR1H2, NR4A3, NRG1, NRG3, NRP1, NRP2, NRXN2, NSD2, NTF4, NTMT2, NTRK2, NTRK3, NUCB1, NUDT1, NUDT16, NUDT18, NUDT21, NUMB, NUP205, NUP43, NUP98, NUSAP1, OAT, OCA2, OGN, OIP5, OPHN1, OR10H4, OR1M1, OR2D3, OR51E2, OSBPL5, OSBPL8, OSR1, OSTN, OTX1, OVOL1, OXT, OXTR, P2RX1, P2RX3, PABPC1, PAIP1, PAK1, PAK3, PAM, PANO1, PANX2, PAQR3, PARD3, PARK7, PARP1, PARP11, PARVA, PASK, PAWR, PAX1, PAX2, PAX6, PAX8, PAXIP1, PBX3, PCBD1, PCBP2, PCDHB16, PCGF2, PCGF5, PCK2, PCNA, PCSK4, PCSK9, PDC, PDCD1, PDCD10, PDCD11, PDCD4, PDE10A, PDE2A, PDE6B, PDE8A, PDE9A, PDGFA, PDGFB, PDGFRA, PDGFRB, PDK1, PDLIM5, PDP1, PDP2, PDPK1, PDPN, PDPR, PDX1, PDXK, PEAR1, PEBP1, PEG10, PEX10, PEX14, PFKFB1, PFKM, PFN1, PFN2, PGLYRP3, PGR, PGRMC2, PHACTR1, PHACTR3, PHKA2, PHPT1, PHYH, PIAS4, PICALM, PIDD1, PIGT, PIGW, PIH1D1, PIK3CD, PIK3CG, PIKFYVE, PIM1, PINK1, PINX1, PIP, PIP4K2A, PIP4K2C, PIP5K1A, PIP5K1C, PIWIL4, PJA2, PKD2, PKDREJ, PKN1, PKP2, PKP3, PLA2G10, PLA2G12A, PLA2G15, PLA2G1B, PLA2G2A, PLA2R1, PLAUR, PLCD4, PLCE1, PLEK2, PLEKHA8, PLEKHH2, PLGRKT, PLIN5, PLK1, PLK4, PLPPR5, PLSCR1, PLTP, PLXNA3, PML, PNKP, PNMA2, POLB, POLD3, POLR1G, POLR2B, POLR2D, POLR2F, POLR2L, POLR3K, POM121, POSTN, POU1F1, POU4F1, PPARD, PPARGC1A, PPARGC1B, PPAT, PPFIA4, PPIAL4E, PPIE, PPIH, PPME1, PPP1R14D, PPP1R15A, PPP1R16B, PPP1R1C, PPP1R3B, PPP1R9A, PPP2R1A, PPP2R3B, PPP4R2, PPT1, PRDM16, PRDX1, PRDX5, PRKAA1, PRKAB2, PRKACG, PRKCA, PRKCD, PRKCE, PRKCQ, PRKD2, PRKN, PRMT6, PRNP, PROK2, PROM1, PRORP, PROX1, PRPF19, PRPF8, PRPS1, PRRC1, PRSS37, PSEN1, PSMA2, PSMA4, PSMA7, PSMB1, PSMB10, PSMB11, PSMB2, PSMB3, PSMB8, PSMC3, PSMD14, PSME4, PTCH1, PTEN, PTGDR, PTGES3, PTGIS, PTGR2, PTK2B, PTN, PTPN2, PTPN22, PTPN3, PTPRC, PTPRQ, PYDC2, PYHIN1, RAB11B, RAB11FIP4, RAB11FIP5, RAB20, RAB27B, RAB28, RAB3GAP1, RAB3GAP2, RAB3IP, RAB40B, RAB4B, RAB5A, RAB8B, RABGEF1, RAC1, RAC3, RACGAP1, RAD21, RAD51D, RAD9B, RADX, RAE1, RAET1E, RAI1, RAMP3, RAN, RANBP3L, RAPGEF2, RAPGEF3, RARA, RARB, RARG, RB1, RBCK1, RBM11, RBM14, RBM4, RBMY1F, RBPJ, RC3H1, RDH10, RDH11, RECK, REEP1, RELN, REM1, RET, RFC4, RFLNA, RFWD3, RGCC, RGS14, RGS2, RGS4, RHOA, RHOBTB3, RHOXF1, RING1, RIPK1, RIPK2, RIPOR2, RNASEK, RNF112, RNF121, RNF144B, RNF168, RNF186, RNF19A, RNF207, RNF34, RNF6, ROCK2, RP1, RPGRIP1L, RPL10A, RPL11, RPL13A, RPL23A, RPL35, RPL3L, RPL5, RPL9, RPP14, RPRD2, RPS16, RPS21, RPS3, RPSA, RRAS2, RRN3, RSPO4, RTEL1, RTF1, RTN2, RTN4, RTN4R, RTP4, RUNX1, RXRA, RYR2, S1PR1, S1PR2, SAA1, SAMD4A, SAMHD1, SAMTOR, SBSPON, SCARB1, SCARB2, SCN10A, SCN4B, SCNN1B, SDAD1, SDCBP, SEC14L1, SEC16A, SEC24B, SEC31A, SELE, SELENON, SELPLG, SEMA3A, SEMA5A, SEMA6D, SERINC2, SERPINA12, SERPINB4, SERPINE1, SESN2, SESN3, SETD2, SETDB1, SF3B4, SFRP1, SFRP4, SFXN1, SH3BP4, SH3RF1, SHANK2, SHH, SHISA6, SHLD2, SHOX2, SIAH3, SIK1, SIK2, SIRT1, SIRT2, SIX1, SIX5, SKI, SKIC8, SKP2, SLC16A13, SLC17A7, SLC18A2, SLC1A1, SLC25A29, SLC25A32, SLC25A38, SLC25A41, SLC25A45, SLC25A6, SLC26A5, SLC27A1, SLC27A4, SLC27A5, SLC30A10, SLC32A1, SLC34A1, SLC35B2, SLC35F3, SLC38A2, SLC38A9, SLC39A13, SLC39A5, SLC44A4, SLC4A10, SLC4A9, SLC7A1, SLC7A11, SLC7A9, SLC9A6, SLC9B2, SLC9C1, SLF2, SLX9, SMAD1, SMAD2, SMAD3, SMAD4, SMAD6, SMAD7, SMARCA5, SMG5, SMO, SMR3B, SNAP25, SNAPC2, SNCA, SNCB, SNRPC, SNTA1, SNX18, SNX4, SNX5, SOD1, SOD2, SORBS1, SORD, SORT1, SOS1, SOX1, SOX11, SOX18, SOX9, SPAG5, SPESP1, SPINK13, SPINK5, SPINT3, SPRY1, SPRY2, SPRY3, SPTAN1, SPTBN1, SPX, SRC, SRCIN1, SRD5A2, SRPK1, SSH3, SSTR4, STAG2, STAM2, STAMBP, STAT3, STAU1, STC1, STIMATE, STK24, STK25, STK39, STMN1, STMN4, STMND1, STOML2, STRN, STX18, STX1B, STX7, STXBP2, STXBP4, STXBP5L, SUCO, SUFU, SULF1, SULT1E1, SUPT6H, SVIP, SWAP70, SYCP1, SYCP2, SYK, SYNE1, SYNE2, SYNE3, SYNM, SYNPO, SYT2, SYT4, SYT8, TAB3, TAC1, TACSTD2, TAF9, TAFA3, TAOK1, TARDBP, TAS2R1, TAS2R5, TBC1D28, TBC1D3E, TBK1, TBX1, TBX20, TBX21, TBX6, TCAF2, TCAP, TCF15, TCF7L2, TCFL5, TCP1, TCTN1, TEK, TELO2, TENM1, TENT2, TERF1, TERT, TESC, TESK2, TESPA1, TFDP1, TFRC, TGFB1, TGFB2, TGFB3, TGFBR1, TGFBR2, TGFBR3, TGM2, TH, THBS1, THRAP3, THRB, THY1, TICAM1, TIGAR, TIMM10, TIMM44, TIRAP, TJP2, TLR2, TLR3, TLR4, TLR6, TLR8, TLX2, TMC2, TMED2, TMEFF2, TMEM102, TMEM108, TMEM132D, TMEM161A, TMEM175, TMEM64, TMEM97, TNF, TNFRSF1B, TNFRSF21, TNFSF14, TNIK, TNIP3, TNKS2, TNN, TNNC2, TNPO3, TOB2, TOMM34, TOR1A, TP53BP1, TP53BP2, TPK1, TPM1, TPX2, TRABD2A, TRAF2, TRAF3IP2, TRAFD1, TRAIP, TRAPPC4, TRAPPC6A, TRAPPC6B, TRARG1, TRDN, TREX1, TRIAP1, TRIB3, TRIM13, TRIM16, TRIM22, TRIM27, TRIM28, TRIM38, TRIM9, TRIOBP, TRIP11, TRO, TRPC1, TRPM4, TRPV4, TSSK2, TTBK1, TTK, TTL, TUBB3, TUBGCP5, TUG1, TWIST1, TYMS, TYR, UBAP2L, UBASH3A, UBASH3B, UBB, UBC, UBD, UBE2D1, UBE2E2, UBE2J2, UBQLN1, UBTF, UBXN2B, UCK1, UCK2, UCN, UCP1, UFL1, UGT8, UNC119, UNC13B, UNC5CL, UPB1, UPP1, UQCRQ, USP10, USP20, USP46, USP6NL, UTP25, UTRN, UXT, VAMP7, VANGL2, VARS1, VAV3, VCAM1, VDAC3, VDR, VEGFA, VEGFB, VEZF1, VILL, VPS13C, VPS18, VPS25, VPS4A, VPS4B, VSIG4, VSIR, VWA2, WAS, WASHC2C, WASL, WBP2, WDPCP, WDR45, WDR59, WDR6, WDR62, WDR7, WFS1, WIPF1, WIZ, WNK3, WNT1, WNT10B, WNT11, WNT3A, WNT5A, WNT9A, WWTR1, XBP1, XCL1, XIRP1, XRCC1, YAP1, YWHAE, YWHAG, YWHAQ, ZBTB7A, ZC3H12A, ZC3H14, ZC3H3, ZDHHC15, ZDHHC21, ZDHHC6, ZFP36, ZFP36L1, ZFP36L2, ZFX, ZFYVE27, ZG16B, ZMIZ1, ZMPSTE24, ZMYND11, ZMYND8, ZNF205, ZNF335, ZNF365, ZNF385A, ZNF675, ZNF738, ZNF830
Column: bt-30-1-98-supple2.xlsx-GO_BP-NELFA

Genes (1949): A2M, AASS, ABCA1, ABCA4, ABCB11, ABCG1, ABHD17C, ABHD3, ABHD5, ABL1, ABR, ACAA2, ACACA, ACAN, ACAT1, ACE, ACIN1, ACLY, ACOD1, ACOT1, ACOT2, ACSF3, ACSL4, ACSL6, ACSM1, ACTB, ACTN2, ACTN3, ACTR3C, ACVR1C, ACVR2A, ADA2, ADAM10, ADAM19, ADAM2, ADAM8, ADAMTS16, ADAP1, ADARB1, ADCY1, ADCY2, ADCY6, ADCY7, ADCYAP1, ADD2, ADGRF1, ADH1A, ADH1B, ADH5, ADI1, ADM, ADNP, ADORA1, ADORA2A, ADORA2B, ADRA1A, ADRA1D, ADRA2A, ADTRP, AGER, AGO1, AGO4, AGPAT3, AGR2, AGT, AGTR1, AIF1, AIFM1, AK1, AK2, AKAP13, AKAP3, AKAP8, AKT1, ALDH1A2, ALDH3A2, ALDH5A1, ALK, ALOX12, ALOX15, ALOX15B, AMER1, ANAPC1, ANAPC2, ANAPC5, ANG, ANGPT1, ANGPT2, ANK3, ANKRD1, ANKRD13D, ANKRD17, ANKRD27, ANKRD9, ANO4, ANO9, ANXA1, ANXA2, AOPEP, AP2A1, AP2B1, AP3B1, APC, APC2, APCDD1, APLN, APOA1, APOA2, APOA4, APOB, APOBEC1, APOE, APOH, APOL1, APOLD1, APOM, APP, APPL1, AQP9, ARC, ARFGEF1, ARG1, ARG2, ARHGEF2, ARHGEF7, ARID1B, ARID3A, ARIH1, ARL2, ARL6IP5, ARL8B, ARPC1A, ARPP19, ARRB1, ARRB2, ARRDC1, ARSB, ASCL1, ASIC1, ASIC3, ASNS, ASPA, ASS1, ASXL2, ATOH1, ATP1A2, ATP1A3, ATP1B2, ATP2A2, ATP2B4, ATP5MC1, ATP5MC3, ATP6AP1, ATP6V0D2, ATP6V0E1, ATP6V1B1, ATP7A, ATP8B2, AVIL, AVPR1B, AZGP1, B3GNT8, B4GALT1, B4GALT5, BAD, BARHL2, BAX, BAZ1A, BBS1, BBS2, BCL11A, BCL11B, BCL2, BCL2L1, BCL6, BCOR, BDH1, BDKRB1, BECN1, BGN, BID, BIN1, BIRC3, BLM, BMERB1, BMP10, BMP2, BMP4, BMP5, BMP6, BMP7, BMPR1A, BNIP1, BOD1, BOK, BPIFB1, BPNT2, BRAF, BRD4, BRDT, BRINP1, BRIX1, BTBD17, BTG2, BTK, BTN2A2, BTN3A1, C12orf57, C1QA, C1QBP, C1QTNF1, C1QTNF12, C1QTNF3, C5AR1, CA2, CABIN1, CACNA1D, CACNA1H, CACNB1, CACNG3, CACNG4, CACTIN, CAD, CALCRL, CALM1, CALM3, CALR, CAMK1, CAMK2D, CAPN10, CAPN2, CARD16, CARMIL1, CASK, CASP9, CATSPER3, CATSPER4, CATSPERG, CAV1, CAV3, CBARP, CBL, CBLN2, CBS, CBX3, CBX8, CCL19, CCL20, CCL21, CCL26, CCL27, CCL3, CCL5, CCL7, CCN1, CCN2, CCN3, CCNB1, CCNF, CCNI, CCNO, CCNYL1, CCP110, CCR1, CCR2, CCR4, CCR7, CCT2, CCT8, CD109, CD14, CD160, CD226, CD36, CD38, CD40, CD40LG, CD55, CD74, CD80, CD84, CD9, CDA, CDADC1, CDC25B, CDC40, CDC42EP1, CDC42EP5, CDC73, CDH23, CDH26, CDHR3, CDK1, CDK7, CDKN1A, CDKN1C, CDKN2B, CDO1, CDSN, CDX1, CEACAM1, CEACAM6, CEBPA, CEBPB, CEBPG, CECR2, CENPE, CENPF, CENPT, CENPU, CENPX, CEP295, CFL1, CGB3, CHAC1, CHAT, CHCHD10, CHD5, CHD7, CHERP, CHGA, CHM, CHMP1A, CHMP1B, CHMP3, CHORDC1, CHRM2, CHRNA4, CHRNA7, CHRNB2, CHRNB3, CHRND, CHST5, CHSY1, CHUK, CIB1, CIB2, CIDEA, CIMAP1A, CIT, CITED2, CKMT2, CLASP1, CLCA4, CLCN3, CLDN19, CLDN4, CLEC16A, CLEC6A, CLIC1, CLIP3, CLPTM1, CLSTN1, CLU, CMPK2, CNGA2, CNMD, CNOT12, CNOT7, CNOT8, COL14A1, COL16A1, COL19A1, COL1A1, COL4A1, COL5A1, COL5A2, COL6A1, COL6A2, COL7A1, COPS5, COPS9, COQ3, COQ5, CORO1A, CPE, CPLX1, CPLX2, CPNE9, CPSF2, CPSF6, CPT2, CR1, CRABP2, CREB1, CRELD1, CRHR1, CRHR2, CRIPT, CRK, CRP, CRTC2, CRYBA1, CRYGB, CRYGD, CRYZL2P-SEC16B, CSF1, CSF1R, CSF2, CSF3, CSK, CSNK1A1L, CSNK1E, CSNK2A1, CSNK2A2, CSNK2B, CSTF2T, CTC1, CTDNEP1, CTDSPL, CTLA4, CTNNA1, CTNNA2, CTNNB1, CTNND2, CTSB, CTSG, CTSH, CTTN, CUL4B, CX3CL1, CXADR, CXCL12, CXCL17, CXCL6, CXCR4, CYBA, CYC1, CYFIP1, CYGB, CYLD, CYP11B1, CYP17A1, CYP19A1, CYP1A1, CYP1A2, CYP1B1, CYP26B1, CYP27A1, CYP27B1, CYP2A13, CYP3A5, CYP46A1, CYP4V2, CYP7B1, CYRIB, DAAM1, DAB1, DAB2, DAB2IP, DACH1, DAD1, DAG1, DARS1, DAXX, DBI, DBP, DCC, DCTN3, DDIT3, DDRGK1, DDX11, DDX5, DEAF1, DECR1, DEFA1, DEFA3, DEFB104A, DEFB104B, DERPC, DGKQ, DHFR, DHX36, DHX58, DHX9, DIABLO, DIAPH1, DICER1, DKC1, DKK1, DKK3, DLC1, DLG1, DLG4, DLL1, DLX5, DMC1, DMD, DMPK, DMRTA2, DNA2, DNAAF1, DNAAF5, DNAH2, DNAH7, DNAJC19, DNAJC24, DNAJC6, DNM1, DNM2, DOCK10, DOCK2, DOCK5, DPYD, DPYS, DRAXIN, DRD1, DRD2, DRD3, DRD4, DSC2, DSG2, DTL, DTNBP1, DUOX2, DUSP14, DUSP3, DUSP8, DVL1, DVL3, DYNC1H1, DYNLL1, DYNLT1, DYRK1B, DYRK2, DYSF, E2F1, ECD, ECI2, EDA, EDC4, EDN1, EDN3, EDNRB, EEF2K, EFNA1, EFNB1, EFNB2, EGFR, EGLN1, EGR1, EGR2, EGR3, EHD3, EHMT1, EID1, EIF2AK3, EIF2AK4, EIF2S1, EIF4EBP2, EIF4G1, EIF5A, ELANE, ELL3, ELP5, EMD, EME2, EMILIN1, EMX1, EN2, ENDOG, ENG, ENPP1, ENPP7, ENY2, EP300, EPB42, EPGN, EPHA1, EPHA7, EPHA8, EPHB2, EPHB3, EPHX1, EPO, EPPIN, EPS8, ERBB2, ERBB3, ERCC2, ERCC4, ERCC5, ERCC6, ERCC8, ERLIN1, ERP29, ESR2, ESRRB, ETF1, ETFBKMT, ETFDH, ETS1, ETV5, EVC, EVX1, EXO1, EXOC6, EXOG, EXOSC7, EXTL2, EYA1, EYA2, F2R, F2RL1, F7, FADD, FADS2, FAM107A, FAM170B, FAM3D, FANCC, FANCD2, FARS2, FASN, FAT4, FBXL20, FBXO5, FBXO7, FBXW10, FBXW11, FCER1G, FCER2, FCGR2B, FCN1, FCN3, FCSK, FDPS, FEN1, FER, FERRY3, FES, FFAR3, FFAR4, FGB, FGD2, FGF1, FGF10, FGF2, FGF21, FGF23, FGF4, FGF8, FGF9, FGG, FH, FIGNL1, FIS1, FITM1, FKBP1A, FKBP1B, FLCN, FLNA, FLNB, FLOT2, FLT1, FLT3, FLT4, FMNL1, FMOD, FMR1, FN1, FOXC1, FOXC2, FOXL2, FOXN1, FOXO4, FOXP1, FOXP3, FOXS1, FPGS, FRS2, FSCN2, FSHB, FST, FSTL3, FUCA1, FURIN, FUT7, FUZ, FYCO1, FZD1, FZD10, FZD3, FZD9, GABARAPL2, GABRB1, GABRB2, GABRB3, GABRG2, GADD45G, GALNT10, GALNTL5, GALR1, GALR3, GAPDH, GAS6, GATA2, GATA3, GATA4, GATA6, GBX2, GCG, GCKR, GCLC, GCLM, GCNT7, GDE1, GDNF, GEN1, GFI1, GFUS, GGN, GGT7, GH1, GHRL, GHSR, GIGYF2, GJA5, GJB6, GLI2, GLI3, GLMN, GLRA1, GLRA2, GLRX, GLYCTK, GML, GNA13, GNAI2, GNAT2, GNB1, GNB5, GNPAT, GOLGA2, GORAB, GOT1, GOT1L1, GOT2, GPAM, GPAT2, GPAT4, GPC3, GPER1, GPHA2, GPI, GPNMB, GPR17, GPR183, GPR27, GPR35, GPR4, GPR88, GPSM2, GPX7, GRB10, GRHL1, GRID2, GRIK5, GRIN1, GRIN2A, GRIN2B, GRIN2C, GRIN2D, GRIPAP1, GRM2, GRPEL2, GRPR, GSK3A, GSK3B, GSN, GSR, GSTM2, GSTO1, GSTZ1, GSX1, GTF2H5, GTF2IRD2B, GXYLT1, GZMB, GZMM, H1-0, H1-1, H1-3, H1-4, H1-6, H2BC12L, H2BW2, H3-4, H3C14, H3C2, H4C8, HAAO, HACD4, HAND2, HAP1, HAS2, HAVCR2, HCLS1, HCRTR2, HDAC1, HDAC2, HDC, HECW1, HEG1, HERC5, HESX1, HEY2, HEYL, HFE, HGF, HIF1A, HIPK1, HIPK2, HK2, HLA-A, HLA-DOA, HLA-E, HLX, HMG20A, HMG20B, HMGA1, HMGB1, HMGB3, HMGCL, HMGCS1, HMGN2, HNF4A, HNRNPA1, HNRNPA2B1, HNRNPD, HNRNPK, HNRNPR, HNRNPU, HORMAD1, HOXA11, HOXA5, HOXA7, HOXB13, HOXB5, HOXB6, HOXD13, HPCA, HPRT1, HRG, HRH1, HRH3, HRK, HS6ST1, HSD11B2, HSD17B1, HSD17B4, HSP90AA1, HSPA5, HSPB1, HSPB6, HSPE1, HSPH1, HTR1B, HTR1D, HTR2A, HTR3B, HTRA2, HYAL2, IAPP, IBTK, ICAM1, ID2, ID4, IDH1, IDS, IFI16, IFIH1, IFNA14, IFNA21, IFNA5, IFNA7, IFNB1, IFNG, IFNGR2, IFNL1, IFT122, IFT54, IFT74, IGF1, IGF2BP1, IGFBP5, IGFBP7, IHH, IL10, IL12B, IL13, IL15RA, IL18, IL1R1, IL1RAP, IL2, IL20RB, IL23A, IL23R, IL24, IL25, IL27, IL2RA, IL3, IL36RN, IL37, IL4, IL4R, IL6, IL6R, IL6ST, IL7R, ILK, ING2, INHA, INPP5F, INPP5K, INPPL1, INS, INSIG2, INSR, INTS10, IQGAP1, IQGAP2, IRAK3, IRF9, IRS2, IRX1, ISL1, ITGA11, ITGA2, ITGA4, ITGA5, ITGAL, ITGB1, ITGB3, ITGB4, ITGB7, ITGB8, ITPR1, JAK3, JMY, JUNB, KALRN, KANK1, KANK3, KAT2A, KCNC1, KCNE1, KCNE4, KCNE5, KCNG2, KCNH2, KCNH4, KCNJ10, KCNJ8, KCNJ9, KCNU1, KDM1A, KDM3B, KDM5B, KDM6A, KDR, KIF18A, KIF19, KIF20B, KIF3B, KIF3C, KIF4B, KIF5A, KIT, KITLG, KLF1, KLHL3, KLHL40, KLHL41, KLK8, KLKB1, KLRC4-KLRK1, KLRK1, KMT2A, KMT2E, KPNA6, KRR1, KRT19, KRT27, KRT4, KRT77, KRT84, KRTAP13-1, KRTAP15-1, KYAT3, LACTB2, LAG3, LAMB2, LAMB3, LAMTOR5, LANCL1, LBP, LBX1, LCE3A, LCE3B, LCLAT1, LCMT2, LDB1, LDLR, LEF1, LEFTY1, LEO1, LEP, LEPROT, LFNG, LGALS1, LGALS3, LGALS9, LGMN, LGR4, LHX1, LHX5, LIAS, LIF, LIG4, LIPE, LIPF, LMAN2, LMOD1, LMTK2, LOX, LPAR1, LPIN1, LRP2, LRRC8C, LRRK2, LRTOMT, LTA, LTF, LY6E, LYN, LYPLA1, MACROH2A1, MAD2L2, MAEA, MAG, MAGI2, MAJIN, MAP1A, MAP1B, MAP2, MAP3K13, MAP3K2, MAP3K20, MAP3K9, MAP4K5, MAPK1, MAPK11, MAPK14, MAPK3, MAPK8IP2, MAPRE3, MARK4, MAVS, MBD2, MCMDC2, MCOLN3, MCRS1, MDH1, MDM2, ME3, MEAF6, MECP2, MED1, MEF2A, MEF2C, MEFV, MEGF8, MEIS2, MERTK, MET, METAP2, MFSD8, MGARP, MGLL, MGP, MICALL1, MIP, MITF, MKKS, MLLT3, MLXIP, MMADHC, MMP14, MMP2, MMP25, MMP8, MNS1, MOAP1, MORC2, MOV10, MPC2, MRAP, MRPL22, MRPL39, MRPL51, MRPS28, MSH2, MSH6, MSL2, MSR1, MSTN, MSX2, MT-CO2, MT3, MTCL2, MTM1, MTNR1B, MTOR, MTPN, MTX1, MUC1, MUC4, MUC7, MUL1, MYBL2, MYC, MYF5, MYO18A, MYOC, MYOCD, MYORG, MYOZ1, MYOZ2, MZB1, N4BP2L2, NADK2, NANOG, NANOS2, NCBP1, NCBP2, NCKAP1, NCOA2, NCS1, NCSTN, NDC1, NDE1, NDFIP1, NDOR1, NDUFA1, NDUFB5, NDUFS3, NECTIN4, NEDD4, NEDD4L, NEIL1, NEK2, NFATC4, NFE2L1, NFKB2, NFKBIA, NFKBIZ, NGF, NGFR, NIPBL, NKX2-2, NKX2-5, NKX2-6, NKX3-1, NLGN3, NLGN4X, NLRC4, NLRP1, NLRP3, NLRP7, NLRX1, NME2, NME4, NME5, NMRK2, NOC2L, NOD1, NODAL, NOG, NOP14, NOP53, NOS1AP, NOS2, NOS3, NOTCH1, NOTCH2, NOX1, NPC1, NPC1L1, NPHP3, NPHS1, NPM2, NPNT, NPRL2, NPRL3, NPSR1, NPY2R, NPY5R, NQO1, NR1H2, NR2F6, NR4A3, NRCAM, NRG1, NRP1, NRXN1, NSD2, NSF, NSFL1C, NSL1, NSMCE2, NSUN4, NTRK2, NTRK3, NTSR1, NUDT18, NUMA1, NUP153, NUP205, NUP210, NUP54, NUP88, NUP98, NUPR1, NXT1, OARD1, OAZ3, OBSCN, OBSL1, OCA2, OLFM3, ONECUT1, OPA1, OPN3, OPRK1, OPRL1, OPRM1, OR10J5, OR2D2, OR2M5, OR52E2, ORMDL2, OSBPL6, OSBPL8, OSR1, OTC, OVOL2, OXR1, OXT, P2RX1, P2RX4, P2RX7, P2RY12, P2RY4, P3H2, PABIR1, PABPC1, PAIP2, PAK1, PAK2, PALS1, PAM, PANK4, PARK7, PARPBP, PATE4, PAXIP1, PC, PCDH8, PCK1, PCM1, PCNA, PCSK9, PDCD10, PDCD2, PDCD4, PDCD5, PDE3B, PDE4A, PDE6A, PDGFB, PDGFRB, PDIA5, PDK2, PDPK1, PDPN, PEAR1, PELI1, PEMT, PEX1, PEX11A, PEX12, PEX14, PFKFB1, PFN1, PFN2, PFN4, PGAP1, PGF, PGLYRP2, PGLYRP3, PHF19, PHF24, PHKB, PHLDB2, PIDD1, PIGR, PIH1D1, PIK3C3, PIK3CG, PIK3R1, PIK3R5, PIK3R6, PINK1, PINX1, PIP, PIP5K1A, PITX3, PKD2, PKN2, PKP1, PLA2G1B, PLA2G4A, PLA2G4D, PLA2G5, PLA2G6, PLAUR, PLB1, PLCB1, PLCB2, PLCD4, PLCG2, PLCZ1, PLEKHM3, PLET1, PLG, PLIN5, PLK2, PLK4, PLPP6, PLSCR1, PLTP, PMAIP1, PML, PMVK, PNPLA3, PODN, POFUT1, POGLUT1, POGLUT3, POLDIP2, POLK, POLR2C, POLR2E, POLR2G, POLR3D, POMC, PON1, POSTN, POU2F3, POU3F2, POU4F3, PP2D1, PPARA, PPARD, PPARG, PPARGC1B, PPFIA2, PPHLN1, PPIG, PPIH, PPIL4, PPIP5K2, PPM1K, PPP1R10, PPP1R1A, PPP1R35, PPP1R37, PRAF2, PRAG1, PRDX3, PRDX4, PRDX6, PRELP, PRKAA2, PRKACA, PRKCB, PRKCD, PRKCH, PRKCI, PRKD1, PRKD2, PRKDC, PRKG1, PRKN, PRMT5, PRNP, PROX1, PRPS2, PRR5L, PRRX1, PRTN3, PSEN1, PSMA3, PSMA5, PSMA8, PSMB1, PSMB11, PSMB2, PSMB3, PSMB4, PSMB9, PSMC1, PSMC4, PSMD10, PSME4, PTEN, PTGER2, PTGS1, PTGS2, PTK2, PTK2B, PTMA, PTN, PTPN2, PTPRN2, PTPRT, PVALB, PWP1, PYCARD, RAB10, RAB15, RAB20, RAB23, RAB24, RAB32, RAB3A, RAB3GAP1, RAB4B, RAB7B, RAC1, RAC2, RAC3, RACK1, RAD21, RAD21L1, RAD51, RAD54B, RAET1G, RAF1, RAG1, RALA, RALBP1, RAMP2, RAPGEF2, RAPSN, RARA, RARG, RASAL3, RASSF10, RBCK1, RBFOX1, RBFOX2, RBM14, RBMX, RBMY1A1, RBP4, RBPJ, RBX1, RCAN1, RCHY1, RDH10, REG3G, RELA, RELB, RELN, REST, RFC5, RFK, RFTN1, RFX3, RFX6, RGCC, RGN, RGPD4, RGS10, RGS14, RGS4, RHCG, RHOA, RHOB, RICTOR, RIF1, RIMS1, RIMS4, RIPK3, RNF115, RNF135, RNF152, RNF169, RNF180, RNF2, RNF41, ROBO3, ROCK1, ROCK2, RPA2, RPE65, RPL10, RPL10A, RPL24, RPL26, RPL26L1, RPL5, RPS17, RPS6KA6, RRAD, RRAGA, RREB1, RSAD2, RTN4, RUFY3, RUNX1, RUNX2, RUNX3, S100A1, S100A10, S100A6, S100A8, S1PR1, SAA2, SACK1D, SALL1, SALL3, SAPCD2, SASH1, SATB1, SC5D, SCARA3, SCARA5, SCG2, SCIN, SCN1B, SCN3B, SCNN1G, SCRIB, SCT, SDCBP, SDR16C5, SEC22B, SEC24B, SELENOF, SELENOK, SEMA3C, SEMA3D, SEMA3E, SEMA3F, SEMA5A, SEMA5B, SEMA6C, SENP8, SERAC1, SERP1, SERPINB3, SERPINB4, SERPINE1, SERPINE2, SERPINF1, SESN2, SESTD1, SETD3, SETD9, SETMAR, SEZ6, SFRP1, SFTPD, SFXN4, SGTA, SH3BP1, SH3BP5L, SH3GL2, SHANK1, SHANK2, SHH, SHISA7, SHLD2, SHOX2, SIGLEC15, SIN3A, SIRPA, SIRT1, SIRT2, SIRT4, SIVA1, SIX1, SIX4, SKI, SLAMF6, SLAMF8, SLC10A4, SLC11A2, SLC12A1, SLC15A4, SLC17A3, SLC17A8, SLC1A1, SLC1A2, SLC1A3, SLC22A1, SLC25A1, SLC25A11, SLC25A38, SLC25A42, SLC25A47, SLC26A1, SLC26A6, SLC27A2, SLC27A3, SLC27A5, SLC27A6, SLC31A2, SLC35D1, SLC36A2, SLC36A4, SLC37A4, SLC38A1, SLC38A10, SLC38A7, SLC38A9, SLC39A10, SLC44A5, SLC45A3, SLC4A11, SLC4A7, SLC51B, SLC6A20, SLC7A2, SLFN11, SLFN13, SLIT3, SLITRK1, SLU7, SMAD3, SMAD4, SMAD5, SMAD7, SMARCB1, SMARCC1, SMC3, SMO, SMR3B, SMURF1, SMURF2, SNAP25, SNAPC3, SNCA, SNF8, SNRPD1, SNX16, SNX18, SNX3, SOAT2, SOCS2, SOD1, SORBS1, SOX10, SOX17, SOX18, SOX30, SOX4, SOX9, SPACA3, SPAG4, SPAG5, SPDL1, SPI1, SPINK5, SPN, SPO11, SPOCK3, SPP1, SPPL2A, SPPL3, SPRY1, SPRY2, SPRY3, SPTB, SPTBN5, SQSTM1, SRF, SRI, SRP9, SRPK2, SRSF8, SSTR4, ST8SIA4, STAC2, STAG2, STARD4, STAT1, STAT3, STAT4, STAT5B, STK11, STK25, STK3, STK38, STK39, STOM, STRAP, STX1B, STX2, STX3, STXBP3, STXBP4, STXBP6, SUFU, SULF2, SULT1A2, SULT1B1, SULT1E1, SUMO3, SUPT16H, SUPT7L, SYCP2, SYK, SYNCRIP, SYNE2, SYT10, SYT11, SYT2, SYT7, SYT9, SYVN1, SZT2, TAB1, TAC1, TACR2, TACSTD2, TAF9B, TAMALIN, TAPBPL, TAPT1, TAS2R9, TBC1D22A, TBC1D3E, TBC1D3I, TBCD, TBL2, TBX20, TBX21, TBX3, TBX5, TCIRG1, TCP1, TCTA, TDRD7, TDRKH, TELO2, TENT4B, TERB2, TERF2, TERF2IP, TERT, TESC, TFB1M, TFDP2, TGFA, TGFB1, TGFB3, TGFBR1, TGFBR2, TH, THBS1, THBS3, THOC1, THOC5, THRB, THY1, TICAM1, TIFAB, TIMELESS, TIMM9, TIMP3, TIPRL, TIRAP, TJP1, TLE5, TLR2, TLR4, TLR6, TM9SF4, TMC1, TMEM129, TMEM150A, TMEM178A, TMEM59, TMIGD2, TMSB15A, TNF, TNFAIP3, TNFRSF13B, TNFRSF14, TNFRSF1B, TNFSF11, TNFSF13, TNFSF13B, TNFSF4, TNIP1, TNNC1, TNRC6B, TOB2, TOGARAM1, TOMM7, TOPORS, TOX3, TP53, TP53BP1, TP53RK, TP73, TPI1, TPM1, TPPP, TPX2, TRAF6, TRAK1, TRAK2, TRAPPC12, TRAPPC2L, TRAPPC3, TRDMT1, TRDN, TREM2, TRIB1, TRIB3, TRIM16, TRIM28, TRIM32, TRIM6, TRIM62, TRIOBP, TRIP12, TRMT13, TRPC1, TRPM4, TRPM7, TRPV1, TRPV3, TRUB2, TSPO, TTBK2, TTC21B, TTK, TUBB4B, TULP3, TYMS, TYR, U2AF1L4, UBA52, UBC, UBD, UBE2A, UBE2B, UBE2C, UBE2D2, UBE2E3, UBE2G1, UBE2J2, UBE2L6, UBE2U, UBXN1, UBXN2B, UCK2, UCN, UCN3, UCP2, UFM1, UGGT2, UHMK1, UIMC1, UMPS, UNC13B, UPRT, USH1G, USP16, USP25, USP30, USP33, USP39, VANGL2, VASH2, VCAM1, VCAN, VEGFA, VEGFC, VIPAS39, VNN1, VPS13D, VPS37D, VPS4A, VPS54, VTI1B, VWA1, WARS1, WASHC2C, WBP2, WDR19, WHAMM, WIPI1, WNK1, WNK2, WNT1, WNT10B, WNT3A, WNT4, WNT5A, WNT7A, WRAP53, XBP1, XRCC3, XYLB, YAP1, YOD1, YTHDF3, YWHAE, YWHAH, YWHAQ, ZBTB1, ZBTB16, ZC3H12A, ZC3H14, ZDHHC11B, ZDHHC15, ZDHHC22, ZDHHC9, ZFHX2, ZFYVE16, ZFYVE26, ZMYND11, ZNF268, ZNF274, ZNF385A, ZNF385B, ZNF675, ZP3, ZRANB3, ZW10
Column: bt-30-1-98-supple2.xlsx-GO_BP-NELFE

Paper: PMC8724844 (part 23 of 138)
